Paper: PMC9293982
Source: Rummagene, which extracts columns of genes from supplementary tables. Genes are given as human symbols even where the study used another organism, and not in the table's order.

Column: 41598_2022_15986_MOESM1_ESM.xlsx-S1-S1_primer_design
Caption: used to design quantitative primers. The primer sequences are shown in the Appendix Table **S1**  Supplementary Tables
Genes (17): IGFBP7, MRPL22, USP25, B4GALT2, BMAL1, VEPH1, MAT2B, ID1, FGF3, ACVR2A, F13A1, BMPER, OPN5, NRG4, RPL3, HTR1A, DNM2

Column: 41598_2022_15986_MOESM1_ESM.xlsx-S17-Unnamed_3
Caption: used to design quantitative primers. The primer sequences are shown in the Appendix Table **S1**  Supplementary Tables
Genes (1262): DUSP26, TLK2, CRISPLD1, BMPR1B, CCDC178, NR3C1, ARID1B, IGSF11, MEI4, ZFAT, DIPK1C, CXCL8, MTHFSD, RBM19, IGFBP5, ETV4, MAP3K8, RAB7A, ERICH3, TAF5, GLDN, HTR1A, SLC2A12, UCP2, MOB3B, SEL1L3, TUSC3, CPN1, STPG2, USP38, HAPLN1, RYR2, C1D, EDARADD, F11, MRM2, ATP11B, COL15A1, SGMS1, DDHD2, MRAP, HRH4, SNX32, SPTBN4, ATP13A4, VSTM4, ZNF536, CRIP3, SLC5A12, HAPSTR1, KCNK18, STARD9, GDF6, PURG, KLKB1, IL25, MELK, SAXO5, EIF3H, ABCC12, SUB1, ATAD1, STX16, XPO1, MFHAS1, TNFRSF11B, FHOD3, MRPL39, RASGRF2, SLC17A8, XPNPEP1, IGFBP7, ZNF184, COBL, SSBP2, TMTC3, IFT140, PHKG1, BDNF, UBE2I, IYD, MDN1, INSR, IL5RA, RXFP1, PNLIPRP3, FSTL5, DTNA, INTS9, JAG1, FGF10, ANKRD42, RGS16, SLCO1A2, FGFR2, C1S, SLC28A1, EDRF1, MTCL2, PDILT, CHUK, PGBD5, SGCG, CAGE1, SERPINB7, RPS26, MAPRE1, IRX3, ABRAXAS2, DACH1, TNKS, HHATL, HELLS, KIF6, SNTG1, SLC38A4, PXT1, NPTX2, CCDC50, PFKFB4, MTUS1, NPR2, GMDS, UQCRH, NELL1, AMIGO2, FAM241A, TLN1, PCP2, GXYLT1, KLF7, CHGB, PAX1, COL23A1, SYTL2, TLE1, CCNE1, POLL, TACR3, LHX5, SYT4, FLRT3, MEIOB, CCSER1, TRAPPC8, STXBP5, HDAC5, TEC, FHIP2A, FAM91A1, SOX17, DSG4, SLC41A1, USP13, PRKDC, ARHGAP29, NANS, BTBD3, COL3A1, ST6GAL1, RUSC2, PBRM1, CDCA7L, PLEKHS1, FOLH1, DNAH5, ASCC1, ZNF217, RRP15, KAZN, ITGA5, ABHD2, SIRAL1, PID1, CFAP43, TPST1, SCP2, ALX1, NBEAL1, DKK2, ATN1, HTR3A, EEF1A2, DPP10, SOX2, ADAM12, CHST9, PSD3, FGD2, CHODL, OSBPL2, UBA3, SHTN1, RPLP0, TRPS1, POU3F1, SUN1, ZBP1, CEP78, PNPLA6, LMTK3, ACTR1A, PLPP4, SRPK2, PDCD4, NSMCE2, PXK, STOX2, NAV2, MANEA, CEMIP2, DNAJC12, TEX15, CORIN, MAP3K13, GRK5, PPFIA2, ARHGAP28, PTPRQ, CFAP20DC, CABS1, HACE1, ZCWPW2, PTGS2, COQ7, ITPRIPL2, PAX5, OPN5, ARHGEF11, ANO5, AGPAT5, INTS10, LCORL, TBC1D2, ANKRD31, LZTFL1, ATRNL1, UBE2V2, NRG3, TREM1, SMNDC1, NYAP2, DUSP4, ZWINT, RERE, MAFB, SP1, GPR65, RORB, MPP3, PIWIL1, GRIN2A, HDAC11, CNTN6, NID1, NTAN1, ADD3, VHLL, CNTN3, GINS1, TMEM200C, ZBED5, GUCA1A, SPIRE1, F13A1, GRM3, RIOK1, EIF4E, NTF3, SNUPN, KLHL38, CUL9, LGI1, TPRG1, KHDRBS2, CLDN23, CDH18, ADORA2A, SLC4A3, PTPRG, TMEM242, MOCS1, PANK1, MYC, RAP2A, MXI1, SUFU, MBOAT1, GRIA1, PCNX2, METTL15, LIPN, ZHX2, MATN1, ARL6IP5, SLC16A12, EED, INPP5F, RBFOX1, NNT, PCP4, NEBL, CTNNA2, HRH3, NBEA, SLC15A3, SUCLG2, EBF3, NSUN3, C18orf63, DET1, UQCC4, LARS2, SLC13A3, ARV1, H1-10, DAPP1, HIP1, GPM6A, TRMT9B, MYT1, KCNMA1, HOGA1, YIPF1, PRKAB1, MRS2, EEPD1, ATOSA, ATP6V1C1, AHR, GALNT1, NOLC1, FOXN3, PTPRC, ELOVL7, EMX2, HOMER1, MTUS2, DAPK1, PDXDC1, AP5B1, FBXW4, WDR11, SS18, PSMD7, AFAP1L1, SH2D4B, ADRA2A, NSMCE4A, FOXB2, COMMD2, NDFIP2, MYO5A, GNB4, NUDT16L1, CHL1, MITF, TSC22D4, ST18, BTBD16, CCDC85A, CNBP, SMARCA4, SORBS1, UNC13C, UQCRC2, CCDC172, LRRTM3, TNK2, RPS6KL1, MPPE1, CIMIP1, GFRA1, ATRN, POT1, TMEM233, ANO6, NUP205, KITLG, CLEC3B, EMP2, HAS2, DSEL, LYSMD2, MON1A, KIF20B, RGS14, CLTA, WASHC5, PLCE1, MCTP2, DCDC2, TGFB2, SCG3, ABCB10, DNAJC5, FAS, BTRC, AFG3L2, SUPT3H, TTC8, NCBP1, BCL2A1, CNOT10, LONRF1, GSDMC, SLC10A2, ITCH, MAGEF1, FXR1, XPOT, RNF180, ABCC11, DCTD, MSMO1, GLRX3, CDH4, TNKS2, C16orf96, CACNA1D, TET1, TCL1A, C10orf95, PCNX1, AQP11, PEX5L, TSHR, MINPP1, ANKRD50, ZNF318, PIGU, NELL2, NAALADL2, AHCYL2, GNE, DCN, SPATA31G1, NUP93, CUTC, USP46, KIF1B, ITPR1, UCP3, SLC18A2, TM9SF3, EIF4H, SPATA18, ZFAND3, SNX33, PDCD11, GBA3, CCDC54, CLEC14A, LDB1, DENND4A, SPIDR, GTF2I, LDOC1, DNMBP, DCT, TMEM8B, DMRTB1, PDS5B, EOMES, SSH1, HTRA1, NODAL, SPTBN1, SCD, DUSP10, ABLIM1, SMARCE1, LIPI, EPYC, PTEN, RAB11FIP2, KRT7, DCC, SAC3D1, METTL27, C1orf56, RBM6, DRGX, CFAP46, SLITRK6, VRK2, SPATA31D1, CCSER2, PPP1R3C, SORCS1, RAD21, CDH11, BAG4, USH2A, URB2, SMC3, CREM, HSD17B2, ABCD4, MSANTD2, CXCL13, ACADSB, SPRED2, CHKA, SLC35G1, IQSEC3, ABCC5, INTU, SH3RF3, RIMKLB, ADGRF1, CARM1, LMTK2, METAP2, EPHA3, ZP4, LRRN1, ROR2, FBXO32, ZNF512B, FBXL17, CTIF, LSAMP, NDRG2, KRT8, PPP1R3B, SNRPD2, THBS3, RLIG1, BNIP3, NISCH, GGPS1, IGFBPL1, TPD52L2, LINGO2, BARD1, YAE1, RNF152, VWA2, ZBTB10, ME3, NR2C2, TMEM158, RRM2B, IRF2, DMRT2, MPDZ, SLC4A7, SLC25A1, FRY, DLC1, B4GALT4, FASLG, DLGAP4, SKOR2, CDON, CLMN, DSC3, PAG1, EHHADH, IL11, FKBP3, KCNH5, DEUP1, LDHB, TTC6, KIF13B, SPRING1, REEP3, USP7, IBSP, SH2D4A, ATP8A2, PCDH18, BANP, ITGAV, TEKT3, ENC1, CHST15, GRID1, ATP6V1H, AARD, RBBP6, TRIM4, CIMAP1C, GNAL, ECE2, RIN3, CHDH, TAMALIN, SKAP2, DENND1A, MCAM, SPATA7, ACTB, PI16, MSR1, TIGD4, MYH3, WIPI2, MAF, DAO, CDKAL1, ZRANB1, ZIC4, RPL17, FGF3, ABLIM3, VAX1, NAV3, ANKS6, AKAP7, THSD7B, ACSM5, HPS1, FTO, CIDEC, CFDP1, DLG2, DPH6, TMEM71, GRIK2, BBX, TPK1, CCR1, BPI, XRCC4, RCAN2, BMAL1, DNTT, HMGCR, UGP2, PHACTR3, GRM7, ZMAT4, GOT1, PHF21A, DNAAF8, GABBR2, DRD2, E2F7, GSTO2, SMARCAD1, PDZD9, GABRB1, TOX, DMXL2, SLC14A1, MAPRE2, PITX1, TRUB1, POMK, ZFHX3, CD300LG, TGM5, COPZ1, PPP1R37, CYP26A1, SPATA17, FUT9, SOX21, SEMA3D, PLXNC1, ZNF24, SPATA31E1, PRKG1, ADGRG7, ZNF831, RCC1L, SNAI2, NECTIN1, MEF2C, PKD2, FBXO10, CBLN2, SORL1, ZNF521, DLGAP1, PPA2, LYRM1, WDPCP, RIPK1, SIAE, PRCP, SNF8, XAB2, TMEM154, LANCL2, LYPLAL1, TLL2, CHD6, KCNU1, TLE4, NXPE2, MBD3, DOCK6, PDGFD, ARNT2, LRFN2, MUL1, SORCS3, FSTL4, PCGF5, LUM, PCGF6, LPXN, CASP7, A1CF, WDFY4, ZMAT3, UBE2E3, TBCB, KATNAL2, ELAC2, DIS3L2, GRHPR, ATG101, ZNF608, BACH2, FOXJ2, TRIM8, MRPS11, IFT25, NEDD1, FAM193B, FAM161A, LMCD1, FRMD5, FOXO1, HECTD2, CRYZ, HNMT, TSPAN12, CRADD, LARGE1, WNT5A, OTOA, CSGALNACT1, MRPS30, B3GALNT2, TMEM26, NOX3, HS3ST4, POFUT3, LYPD6, DPY19L4, VSIG2, CCL24, EMCN, AS3MT, KAT6B, ASXL3, LAMA3, KCTD20, ERC2, NOL4, SCAPER, AMHR2, CHRNB3, GNA12, CD6, COMMD1, ACTL7B, ARRDC3, ETS1, EPB41L3, CCAR1, ZNF668, KLHL32, SLC24A1, ERBB4, ACVR1B, VPS13D, SRPRA, MKI67, FOXO3, KAZALD1, CALHM3, SHOC2, THY1, PTPRM, NT5C2, LMAN1L, BCL11A, CNTN5, VWC2L, SNCAIP, ELAVL4, BNC1, RFX3, BAG3, CLCN7, DBX2, FGF12, LRP8, TRERF1, NFXL1, TECRL, KALRN, TGM3, AGR3, NPM3, CITED2, GPC5, CEP170, USP25, GPAM, YEATS2, ARL4A, MAP6D1, GLIS1, ADGRV1, FAM204A, LALBA, INPP4B, CDCP1, TMEM126B, PLA2G4A, CHRNA6, TMEM248, NEURL1, ZCCHC7, RYBP, NRG1, LOXHD1, DCSTAMP, HIVEP2, MAT1A, FGF18, AGBL4, ALPK3, SEL1L, TRIM27, NFIL3, PDLIM5, NUP210, RPL3, KLF6, ENTPD1, SCYL3, NOTCH3, RAB38, GGT7, TUSC1, SIT1, SPOPL, CLASP2, CILP, GLIS3, DNAJB5, AGA, ANKRD33, MTCH1, FABP5, GLRA3, GSX2, SPTLC2, ZNF516, DOCK1, TACC2, EXOC6B, TET2, LHPP, CYP4F22, MIS18BP1, MB21D2, RNASEH2B, MRPL22, SLF2, GATA3, KLF12, GALNT6, TNPO3, WDR72, IKZF5, UST, NFE2L3, LUZP2, IVL, ACTN2, PKLR, EIF4E3, IL6R, PAX2, ETNPPL, GBE1, AKAP13, SCN8A, PRR16, KIAA1958, ALDH1A3, AAK1, PUM1, SMIM20, ZNF212, CPO, CREB3L2, SULF2, ZBBX, PGAP1, ZSWIM6, ANK3, ZNF804A, RHOH, SH3PXD2A, LIPC, PDCD6IP, ATE1, TLR5, RDX, MMRN1, SSTR1, ATP2B2, SENP2, METTL17, PDE8A, DGKI, OPRL1, CRTAC1, ARFIP1, EDIL3, DPPA2, FOXE1, C1orf105, HMG20A, DIP2B, TMEM135, RAPGEF2, KLHL18, DDX25, REG4, ACVR2A, TMEFF2, PAWR, AFAP1L2, BARX2, RTP4, AP4E1, PARM1, EIF4EBP1, TARBP1, GABRG2, KBTBD8, UTP23, HOXA1, FUT8, CNOT4, ARHGAP26, POP5, CCDC13, CFAP58, CACUL1, UNC13B, CYTH3, POSTN, IFTAP, ARHGEF26, MIS18A, ARMH3, PRSS48, KCTD6, SCFD2, EPHA5, DSG1, FAM149A, CFAP61, SEMA3E, CXXC4, KIF18A, NKX2-3, NGLY1, ULK4, ACTR3, RXFP3, PPP3CA, TMEM17, FASTKD2, LIN7A, TCIM, HNF4G, METTL25, NEDD4L, BLNK, NIBAN1, TBL1XR1, KIRREL3, MYO1H, FOXA2, LDAH, DNAH7, FAM13A, SV2B, PIEZO2, LIPJ, SHQ1, LIMD1, VPS8, ERICH1, JAM3, ARRDC4, RNF38, SEC11A, ADAMTS15, ACYP2, IRF2BP2, DNPH1, HSPA12A, FAM107A, RGS10, SNCA, NRIP1, TFAP2B, RBMS3, GALR1, PRKD1, PSD4, LIPA, NMUR1, NHLRC2, MUC4, PIK3AP1, ANTXR2, C10orf120, KIF2A, TXLNB, PDHA2, ZNF169, PCDH15, STXBP5L, TSPAN3, RETNLB, ANO3, EGF, SEMA3A, CDH7, SPATA6, PM20D1, DMBT1, FOXP1, LPP, LTBP4, MMAB, SPACA1, PTPN13, NFKBIA, PELO, NAF1, EHD1, THADA, ADAMTS20, ITGB5, HDHD2, SALL1, MDH1, NUP160, CALN1, CNTNAP5, NUCB1, MOCOS, MDGA1, EFNA2, PDLIM3, CALCOCO1, JMJD1C, PPP1R36, DDI1, EDNRA, NCAM2, PLCL1, EGLN3, KIT, LRIG1, DHX32, SPTLC3, ZFAND4, DEFB112, FBN2, SDR42E2, GPR158, SLIT1, HOXC13, LIPK, PRPF6, HTR3D, PRMT3, FANCM, IFIT2, PDZD8, ADK, CLSTN2, CPE, EDEM3, MED13L, ALDH18A1, LY96, TNFRSF11A, SPATA19, KCNN3, CPXM2, SYNM, SLCO3A1, CPT1A, MAT2B, NRSN1, SEC23IP, USP2, HIRA, NCF2, TRPM8, VWCE, KRT80, TMX3, FEN1, TCTN3, NPAP1, BAP1, CDC42BPB, SETD1B, CERT1, EGFR, FRMD4B, VTI1A, PCDH17, MYLK4, SEH1L, ATP5MC2, ANO2, DPCD, UNC5D, WDR7, ABCC6, TTBK1, KDM4B, MTR, EGR2, NUBPL, CADM1, SLC15A4, TMEM167A, CCSAP, ETV5, FGFR1, BTG3, SLITRK1, LRFN5, PTPRE, TMEM72, GRID2, DCBLD2, SIPA1L2, CCDC102B, DSC1, RBM20, KIFAP3, TMEM178A, PCDH7, MEOX1, ESR1, STC1, ABCC1, P4HA3, ZNF827, NDC1, URI1, XKR4, ENTPD7, MGMT, TRA2B, INSYN2A, ZPLD1, PHLPP1, EFR3A, BPNT2, ATXN7L3B, PDE6C, CNGA1, B4GALNT2, AGR2, SLC1A6, ACOD1, STMN3, CNTN1, NAP1L5, SHISA9, CALCOCO2, CTNNBL1, CGNL1, ADIPOQ, RPP30, GNAQ, SFSWAP, HHIP, C10orf90, VEGFA, CDCA5, ATP10B, EDN3, PTCHD4, EXT1, VRK1, PHKB, UROS, PRUNE2, KANK2, ABCC2, ITGAX, DNM2, LSM14B, PNLIP, HIF1AN, HERPUD2, FAM241B, HTR7, BMP2, STX4, XPA, LRP1B, IL36A, ACTL6A, PHB1, KCNMB2, ZBTB21, RHOBTB1, TRIM67, RECK, SYNPR, TCF7L2, DSG2, KCNT2, OTUD1, SREK1, RRM2, XYLT1, SATB1, CEP290, FAM222A, CCDC186, LAMC3, FNDC3B, BCL6, ARMH4, KCNJ10, RTKN2, CLRN3, CBLB, NCKAP5, EVX1, KCNQ2, ST6GAL2, SPAG17, PIM1, CNNM2, CLXN, NR2F2, DPY19L2, CIT, BAALC, TMCC1, ARID4B, MYOF, GPRC5B, PWWP2B
